Paper: PMC8462640
Source: Rummagene, which extracts columns of genes from supplementary tables. Genes are given as human symbols even where the study used another organism, and not in the table's order.

Column: medi-100-e27365.nxml--Gene_symbol
Caption: The PPI network of 3**5**  The detailed information of 7 key genesCXCL1ISG15CXCL10STAT1OASLIFIT1IFIT3
Genes (7): CXCL1 CXCL10 IFIT1 IFIT3 ISG15 OASL STAT1

Column: medi-100-e27365-s001.docx-0-Gene
Genes (8): CXCL1 CXCL10 GAPDH IFIT1 IFIT3 ISG15 OASL STAT1
